Source: Rummagene, which extracts columns of genes from supplementary tables. Genes are given as human symbols even where the study used another organism, and not in the table's order.

Genes (7): BHLHE40, BMAL1, CLOCK, CRY1, DBP, PER1, PER2
Column: pone.0201261.s005.xlsx-S5_Table-S5_Table_Statistical_results_of_liver_clock_gene_expression_in_Fig_7
Caption: CDA rats was defined as 100. Statistical results of two-way ANOVA are indicated in **S5 Table**  Statistical results of liver clock gene expression in Fig 7.(XLSX)  Click here for additional data file

Genes (10): APOE, BHLHE40, BMAL1, CLOCK, CRY1, DBP, PER1, PER2, SREBF1, SREBF2
Column: pone.0201261.s001.xlsx-S1_Table-S1_Table_Primer_sequences_for_quantitative_real-time_PCR
Caption: used as the normalization standard. Sequences of the primer sets used are shown in **S1 Table**  Primer sequences for quantitative real-time PCR.(XLSX)  Click here for additional data file

Paper: PMC6093648
